Source: Rummagene, which extracts columns of genes from supplementary tables. Genes are given as human symbols even where the study used another organism, and not in the table's order.

Genes (9): ERBB2 ESM1 FURIN GPNMB HGF PPY RET TLR3 WIF1
Column: main.nxml-Table_2-Protein_ID; mmc1.xlsx-ST3_BMI_and_proteins_at_T0-Supplementary_Table_S3_Associations_of_oncology-related_proteins_with_BMI_at_baseline

Genes (8): ERBB2 ESM1 FURIN GPNMB HGF RET TLR3 WIF1
Column: mmc1.xlsx-ST4_Genetic_Instruments-Supplementary_table_S4_Characteristics_of_single-nucleotide_polymorphisms_used_as_instruments_for_serum_proteins

Paper: PMC10844806
